Paper: PMC8232255
Gene lists read by software from the paper's tables and supplementary files (Rummagene). Names were converted to human gene symbols, whatever the organism studied; row order is not kept.

Column: ijms-22-06368.nxml--Protein
Caption: xCT, which is also known as Solute Carrier Family 7 Member 11 (SLC7A11) [96]. **Table 2**  Overview of major mTORC2 signaling components discussed in the text and their corresponding functionsmTORmLST8mSIN1RICTORAKTPKCSGK1SLC7A11
Genes (6): SLC7A11, AKT1, PRRT2, RICTOR, MAPKAP1, SGK1
